Paper: PMC13690437
Gene lists read by software from the paper's tables and supplementary files (Rummagene). Names were converted to human gene symbols, whatever the organism studied; row order is not kept.

Column: v1.xml-TABLE_1-Non-HLA_antibody
Genes (5): C11orf65 CXCL10 GSTT1 PRKCH PRKCZ
